Gene lists read by software from the paper's tables and supplementary files (Rummagene). Names were converted to human gene symbols, whatever the organism studied; row order is not kept.

Genes (12): CD8A, CTLA4, CD163, CD19, ITGAE, CD80, PTPRC, FUT4, CD14, CD69, CD4, CD27
Column: Table_1.xlsx-ST1_cytometry_antibodies-Targeted_antigen

Paper: PMC11024289
